Source: Rummagene, which extracts columns of genes from supplementary tables. Genes are given as human symbols even where the study used another organism, and not in the table's order.

Genes (5): AKT1 FGFR1 HSP90AA1 MET TERT
Column: ott-12-7227.nxml--Targets
Caption: efforts and molecular characterization of PCC/PGL suggests the targeted therapies should be optional treatments (**Table 1**)  Targeted drugs in PCC/PGLVEGFR, PDGFR, RETmTORHsp90AKTHIFMETFGFR1TERT

Paper: PMC6732510
